Gene lists read by software from the paper's tables and supplementary files (Rummagene). Names were converted to human gene symbols, whatever the organism studied; row order is not kept.

Genes (5): CENPK, APC, RGS8, NDUFAF2, HIF3A
Column: v1.xml-TABLE_1-Gene

Paper: PMC13732543
